Source: Rummagene, which extracts columns of genes from supplementary tables. Genes are given as human symbols even where the study used another organism, and not in the table's order.

Genes (12): CXXC5, IRF5, IRF8, MYC, NFATC3, PACSIN1, PLSCR1, ROS1, RUNX2, SCARB2, TCF4, TRIM8
Column: ijms-22-04190.nxml--Transcription_Factors

Paper: PMC8072550
